Paper: PMC13632217
Source: Rummagene, which extracts columns of genes from supplementary tables. Genes are given as human symbols even where the study used another organism, and not in the table's order.

Column: 12967_2026_8452_MOESM10_ESM.xlsx-Sheet0-Unnamed_5
Genes (201): AARSD1, ACP1, ACVR1B, ADAMTS14, ADAMTS15, ADAMTS2, ADCY9, ADGRG1, AGO4, AKAP8, ALDH1A2, ANAPC1, ATAD3B, ATP6V0A1, ATP6V1F, AURKB, BAX, BBC3, BCL2L1, BCL7A, BCLAF1, BMP2K, BMP8A, BMPR2, BRCA1, BSG, C9orf72, CALCOCO2, CAPG, CARHSP1, CASP3, CCNA2, CCND1, CDC25A, CDIPT, CDK1, CDK4, CDK6, CDKAL1, CDKN2A, CEMIP2, CHMP2A, CIAO2A, COIL, COL1A1, COL1A2, COL4A1, COL4A2, COL4A5, COL5A1, COL5A2, COL8A1, COMMD9, CRTAP, CSDE1, CSNK1D, DAD1, DHFR, DHX57, DICER1, DOCK5, DRD3, DSP, DST, DUSP1, DUSP12, DUSP23, E2F2, E2F5, EIF3J, EIF4G2, F2, FADS2, FANCD2, FEN1, FNDC3A, FOXC1, FURIN, FZD7, GAK, GEMIN7, GPC4, GRPEL2, GTPBP3, GYS1, HMGA1, HMGA2, HMOX1, HYOU1, IFIT5, IFRD1, IGF2BP1, IGF2BP2, IGF2BP3, IPO4, ITGB3, JPH2, KCNJ16, KLK10, KRAS, KRT19, LAMC1, LIFR, LIN28A, LOX, LOXL4, LYPLA1, MAP2K4, MAPK14, MARS2, MCU, MED28, MLLT1, MRM1, MRPS24, MRPS33, MTPN, MTRR, MYC, NEDD4, NF2, NID1, NID2, NOTCH1, NRAS, NXN, OTULINL, P3H1, PDGFA, PDGFB, PGRMC1, PLEC, PLOD2, PMAIP1, POLD2, POLR2C, POM121C, PPP1R7, PPP2R1A, PPP3R1, PRDM1, PRIM1, PRKCA, PRRC2A, PTGS2, PXDN, RABGAP1L, RAC1, RBM19, RDH10, RHOB, RHOC, RHOG, ROCK2, RPP38, RRP8, RTCA, SCYL1, SEPTIN3, SIGMAR1, SLC1A4, SLC25A1, SLC25A13, SLC25A24, SLC25A32, SLC38A1, SLC45A3, SMAD3, SMAD4, SMAD5, SMAD7, SMC1A, SMOX, SNAP23, SPARC, SPCS3, SPRYD4, SYPL1, TAF9B, TAGLN, TARDBP, TERT, TGFB1, TGFB2, TGFBR1, TGFBR2, THBS1, TLR4, TPM1, TPM2, TRIM71, TRMT1, TTC9C, TUSC2, TYMS, UGT8, UHRF1, VCAN, VIM, VPS39, WNT1

Column: 12967_2026_8452_MOESM18_ESM.xlsx-Sheet0-Unnamed_5
Genes (52): ACE2, AR, BAP1, BCL2, BCL2L1, BCL2L2, CCN2, CDC42, CDK13, CPNE3, ELMO2, ERBIN, ERRFI1, FHOD1, FOXF2, FOXO1, FSCN1, GEMIN2, GIT1, GSE1, IGF1R, KCNH2, KCNQ1, KCNQ4, KLF15, KLHL20, KRT7, MARCKS, MCL1, NELFA, NFATC4, PITX3, PKM, PLCG1, PPM1F, PTBP2, PTEN, PTPN12, PTPN13, PTPRD, PTPRK, RB1CC1, RERE, RHOA, RUNX2, SRF, STK3, WASF3, WDR37, ZEB1, ZEB2, ZFPM2
